Paper: PMC4890595
Source: Rummagene, which extracts columns of genes from supplementary tables. Genes are given as human symbols even where the study used another organism, and not in the table's order.

Column: mv-v22-563.nxml--Name_of_target
Caption: humor from the patients compared with that of the healthy controls (Figure 2A and **Table 2**)  Cytokine concentrations (pg/ml) in aqueous humor from endophthalmitis patients as compared with normal controlsGM-CSFIFNgIL-1bIL-2IL-4IL-5IL-6IL-10IL-12p70IL-13IL-17IL-17FIL-21IL-22IL-23IL-28AMIP-3aTGF-b1TNFaTNFb
Genes (11): CCL20, IFNL2, IL10, IL13, IL17A, IL17F, IL2, IL22, IL4, IL5, IL6
